Paper: PMC10804266
Source: Rummagene, which extracts columns of genes from supplementary tables. Genes are given as human symbols even where the study used another organism, and not in the table's order.

Column: jamanetwopen-e2351700-s001.pdf-2-Gene
Genes (12): ALK, BRAF, BRCA1, BRCA2, EGFR, ESR1, KRAS, MET, NRAS, PIK3CA, RET, ROS1

Column: jamanetwopen-e2351700-s001.pdf-3-ATM
Genes (15): BARD1, BRCA1, BRCA2, BRIP1, CDK12, CHEK1, CHEK2, FANCL, NTRK1, NTRK2, NTRK3, PALB2, RAD51B, RAD51C, RAD51D

Column: jamanetwopen-e2351700-s001.pdf-5-Unnamed_1
Genes (17): ALK, ATM, BRAF, BRCA1, BRCA2, EGFR, ERBB2, ESR1, IDH1, KRAS, MET, NRAS, NTRK1, PALB2, PIK3CA, RAD51C, ROS1
